Gene lists read by software from the paper's tables and supplementary files (Rummagene). Names were converted to human gene symbols, whatever the organism studied; row order is not kept.

Genes (51): AR ARHGAP11A AURKA AURKB BMP2 BRCA2 CCL5 CCNB2 CCNE1 CDC20 CDCA2 CDCA7 CDCA8 CENPA CHAF1B CHEK1 CXCL10 CXCL9 DEPDC1 DEPDC1B ESR1 FOXM1 GART GATA3 H2BC26 IL6 INSR JAK2 KIF2C KIFC1 KIT LMNB1 LYN MAP3K1 MCM2 MCM4 MCM5 MCM6 MELK MYB MYBL2 MYC OIP5 PTTG1 RAD51AP1 SHCBP1 TNF TPX2 TTK UBE2C VCAM1
Column: fonc-10-00753.nxml--Gene_symbol
Caption: identify hub genes among the PPI network according to node degree. As shown in **Table 2**  The hub genes in the protein-protein interaction (PPI) network (Degree ≥ 10)MYCIL6TNFAURKACCNB2CHEK1AURKBMELKTTKTPX2KIF2CUBE2CCENPACDC20CDCA8OIP5FOXM1RAD51AP1PTTG1MCM6MCM2MCM4ESR1MCM5GARTSHCBP1DEPDC1JAK2CHAF1BCDCA2MYBL2MYBARHGAP11AINSRCDCA7KITARCCNE1LMNB1MAP3K1DEPDC1BGATA3KIFC1VCAM1LYNBRCA2BMP2CCL5HIST3H2BBCXCL9CXCL10

Paper: PMC7243797
